Source: Rummagene, which extracts columns of genes from supplementary tables. Genes are given as human symbols even where the study used another organism, and not in the table's order.

Genes (6): ACKR2, CENPX, DIO2, DIO3, MAB21L3, UBA7
Column: ijerph-15-00394.nxml--Number
Caption: in 2016, dust samples were collected from 20 leisure parks (as is shown in **Table 1**)  Sampling sites and symbolic representationsD1D2D3D4D5D6D7D8D9D10

Paper: PMC5876939
